Paper: PMC9110119
Gene lists read by software from the paper's tables and supplementary files (Rummagene). Names were converted to human gene symbols, whatever the organism studied; row order is not kept.

Column: NIHMS1728537-supplement-3.xlsx-List_of_MDS_Patient_Info-Table_S5_The_list_of_MDS_patients_clinical_data_used_for_analysis_related_to_Figure_7_and_Figure_S7H
Caption: p38 kinase, in comparison with levels in normal control megakaryocytes (Figures 7E and 7F; **Tables S5**)
Genes (40): ASXL1, ZRSR2, KIT, CREBBP, KRAS, SH2B3, BRAF, STAG2, TET2, SRSF2, PTEN, IRF1, IDH1, FLT3, ATRX, RAD21, ETV6, CDKN2A, CUX1, WT1, BCOR, IDH2, MPL, CEBPA, RUNX1, PTPN11, NPM1, GATA2, KDM6A, DNMT3A, SF3B1, CBL, NF1, JAK2, TP53, PHF6, EZH2, NRAS, U2AF1, EP300

Column: NIHMS1728537-supplement-2.xlsx-Top_Correlated_Pathways-Unnamed_1
Caption: correlation coefficients were then subject to pathway analysis with Reactome (Figures 4D and 4E; **Table S4**)
Genes (5): H2BC21, MINK1, GP1BA, CD9, MAPK3

Column: NIHMS1728537-supplement-2.xlsx-Top_Correlated_Pathways-Unnamed_2
Caption: correlation coefficients were then subject to pathway analysis with Reactome (Figures 4D and 4E; **Table S4**)
Genes (7): ENDOD1, ERCC6, MAPK3, FURIN, GNG8, H2BC21, H2BC12

Column: NIHMS1728537-supplement-2.xlsx-Top_Correlated_Pathways-Unnamed_3
Caption: correlation coefficients were then subject to pathway analysis with Reactome (Figures 4D and 4E; **Table S4**)
Genes (9): NFE2, SERPINE1, KIF3C, H2BC5, TBXA2R, H2BC21, H2BC12, AR, GNAQ

Column: NIHMS1728537-supplement-2.xlsx-Top_Correlated_Pathways-Unnamed_4
Caption: correlation coefficients were then subject to pathway analysis with Reactome (Figures 4D and 4E; **Table S4**)
Genes (9): H2AC6, TBXA2R, PRKCB, NFE2, GNA12, H2BC5, ADAM10, ABCC4, H2BC12

Column: NIHMS1728537-supplement-2.xlsx-Top_Correlated_Pathways-Unnamed_5
Caption: correlation coefficients were then subject to pathway analysis with Reactome (Figures 4D and 4E; **Table S4**)
Genes (9): H2BC5, H2AC6, SELP, PRKCB, F2R, THBS1, ABCC4, SOCS3, B2M

Column: NIHMS1728537-supplement-2.xlsx-Top_Correlated_Pathways-Unnamed_6
Caption: correlation coefficients were then subject to pathway analysis with Reactome (Figures 4D and 4E; **Table S4**)
Genes (6): ABCC4, GNG11, TGFB1, H2BC5, H2AC6, SELP

Column: NIHMS1728537-supplement-2.xlsx-Top_Correlated_Pathways-Unnamed_7
Caption: correlation coefficients were then subject to pathway analysis with Reactome (Figures 4D and 4E; **Table S4**)
Genes (6): TGFB1, F2RL3, H2AC6, PF4V1, PDK1, VCL

Column: NIHMS1728537-supplement-2.xlsx-Top_Correlated_Pathways-Unnamed_8
Caption: correlation coefficients were then subject to pathway analysis with Reactome (Figures 4D and 4E; **Table S4**)
Genes (6): VCL, ITM2B, CLEC1B, PPBP, TNRC6B, TGFB1

Column: NIHMS1728537-supplement-2.xlsx-Top_Correlated_Pathways-Unnamed_9
Caption: correlation coefficients were then subject to pathway analysis with Reactome (Figures 4D and 4E; **Table S4**)
Genes (6): MAP3K5, RAB27B, H2BC21, PDK1, F2RL3, PPBP

Column: NIHMS1728537-supplement-2.xlsx-Top_Correlated_Pathways-Unnamed_10
Caption: correlation coefficients were then subject to pathway analysis with Reactome (Figures 4D and 4E; **Table S4**)
Genes (5): TAL1, RAB27B, CLEC1B, MAPK3, CD36

Column: NIHMS1728537-supplement-2.xlsx-Top_Correlated_Pathways-Unnamed_11
Caption: correlation coefficients were then subject to pathway analysis with Reactome (Figures 4D and 4E; **Table S4**)
Genes (5): THBS1, F2RL3, PPBP, CD36, EGF

Column: NIHMS1728537-supplement-2.xlsx-Top_Correlated_Pathways-Unnamed_12
Caption: correlation coefficients were then subject to pathway analysis with Reactome (Figures 4D and 4E; **Table S4**)
Genes (5): ELF1, RAB27B, GUCY1A1, PDGFA, EGF

Column: NIHMS1728537-supplement-2.xlsx-Top_Correlated_Pathways-Unnamed_13
Caption: correlation coefficients were then subject to pathway analysis with Reactome (Figures 4D and 4E; **Table S4**)
Genes (5): CD36, MAPK3, GTPBP2, PDGFA, HIPK2
